Paper: PMC8091981
Source: Rummagene, which extracts columns of genes from supplementary tables. Genes are given as human symbols even where the study used another organism, and not in the table's order.

Column: supp_gad.348431.121_SupplementalTableS3.xlsx-Sheet1-Table_S3_related_to_Figure_5_The_changes_in_Rpb3_interactome_induced_by_the_spt6-YW_and_pob3-E154K_alleles
Caption: Supplemental Material
Genes (45): POLR2E UGP2 NDE1 GPT2 RAI1 POLR1C ELF1 SETD2 RUVBL1 POLR3D CLEC14A POLR2I NRDC POLR2H RUVBL2 RTP1 IL2RG ABCC8 EBNA1BP2 RPL30 POLR1A EFNB1 VSX2 SUPT6H MRTO4 POLR2D POLR1B POLR2G POLR2J GPN3 XPC SUPT16H POLR2C POLR2L PABPC1 RPL7A RPL36A CTDP1 POLR2B SUPT5H TRIM21 SSPN DIDO1 URB1 POLR3K
